Paper: PMC8342558
Gene lists read by software from the paper's tables and supplementary files (Rummagene). Names were converted to human gene symbols, whatever the organism studied; row order is not kept.

Column: 41598_2021_95436_MOESM1_ESM.docx-9-Identifier
Caption: position on chromosomes 1 to 12. The analysis of the physicochemical properties (Supplementary Table **S1**)  Supplementary Information
Genes (8): C12orf57 C2 C3 C4A C5 C6 C7 C9

Column: 41598_2021_95436_MOESM1_ESM.docx-10-Identifier
Caption: position on chromosomes 1 to 12. The analysis of the physicochemical properties (Supplementary Table **S1**)  Supplementary Information
Genes (21): BBS9 C12orf57 C2 C3 C4A C5 C6 C7 C9 CD82 CKLF CNOT11 MIEN1 NUCLEOLIN PLAC8 POLR3E POLR3F POLR3G POLR3H SUPT20H TBL1XR1

Column: 41598_2021_95436_MOESM1_ESM.docx-11-Identifier
Caption: position on chromosomes 1 to 12. The analysis of the physicochemical properties (Supplementary Table **S1**)  Supplementary Information
Genes (12): BBS9 C12orf57 C2 C3 C4A C5 C6 C7 C9 PLAC8 SUPT20H TBL1XR1
